Gene lists read by software from the paper's tables and supplementary files (Rummagene). Names were converted to human gene symbols, whatever the organism studied; row order is not kept.

Genes (33): ACTN3, ARK2C, BIN1, BIRC6, CHCHD7, CIT, CLDN25, CNTNAP5, DAB2, DHX57, DLGAP2, FAM78B, FOXP1, GPAT3, HIGD1C, LAMA1, METRNL, MTF2, NAV2, NFIA, NFIL3, OXNAD1, PCNX1, PRRX2, SMAD7, SPATA7, SPTBN1, TEK, TLE1, TRIB2, UBE3C, UGGT1, ZNF250
Column: 41588_2024_Article_1714.nxml-Table_1-Gene

Genes (30): CAP2, CCN4, EIF4G3, FAT1, GADD45A, GHR, GPR135, GSTM1, IL20RB, MBTPS1, MEX3B, NFATC1, NR4A1, NUP93, OTP, PDE4D, POGLUT3, RAP1A, SENP8, SH3D19, SIPA1L1, SLC4A4, SUPT16H, TENT5C, TFAP2A, TRPC4, VSIG2, YWHAQ, ZBTB34, ZNF227
Column: 41588_2024_Article_1714.nxml-Table_2-Gene

Genes (26): ABL1, AGMO, ANGPT1, ARHGAP20, BCL6, C2CD3, CEP78, CHSY1, COL9A2, CRPPA, ETV6, FARP1, GPC6, MITF, NEGR1, NFIB, RNF213, SCAF11, SH3YL1, SLC39A10, TBC1D32, TMPRSS6, TRAF3, TRIM33, UNC13B, ZFPM1
Column: 41588_2024_Article_1714.nxml-Table_3-Gene

Genes (36): ABCC8, ACTN4, ADRA1A, AMZ1, ANKH, ARID3B, BIN1, BTN2A1, CASQ2, CCDC97, CKB, CLIP2, COL9A2, DNAJC13, FGFR2, FOXN3, FUBP1, GPC6, GRB10, GSTM1, GTF2IRD1, IL20RB, KLHL23, LNPEP, MEF2D, MYL12A, NAGLU, NOTCH4, PCNX1, PRRX2, SCAF11, SLC15A2, SLC39A10, TMEM51, TRIM33, UBE3C
Column: 41588_2024_Article_1714.nxml-Table_5-Unnamed_0

Genes (214): ABCC8, ABHD8, ACTN4, ACYP2, ADGRV1, ADRA1A, ADRA1D, ADRB1, AMZ1, ANKH, ANO5, AOC1, ARID3B, ARL5B, ATP1A1, ATP2B4, ATP5PO, ATXN1, BCL2L11, BFSP1, BICC1, BMP5, BRD3, BTN2A1, CACNA1C, CACNB2, CARMIL1, CARTPT, CASQ2, CCDC170, CCDC97, CCNT1, CDCA7, CDK17, CEP83, CFAP161, CHLSN, CKAP5, CKB, CLEC19A, CLIP2, CLMP, CMC2, CNEP1R1, CPA3, CPB1, CPSF3, CRIM1, CRISPLD2, CUBN, CXXC5, DAD1, DAZL, DCDC1, DCST1, DGKH, DNAJC13, DOT1L, DPT, DTD1, EBF1, ENG, EPAS1, EVX1, EXOC3L2, FAM13A, FAM53B, FAM91A1, FBXL17, FGFR2, FGGY, FNDC3B, FOXD2, FOXN3, FRMD4A, FUBP1, GATA6, GEMIN4, GMDS, GRB10, GRIK4, GRIN2B, GSE1, GTF2H4, GTF2IRD1, HAS2, HDAC4, HDAC5, HEATR5B, HHIP, HIF3A, HLA-B, HNRNPR, HOPX, HSD17B12, HSF2, IFIT3, IGFBP5, IPMK, IQSEC3, IRF8, IRS2, IVD, KALRN, KCNJ5, KCNK17, KDM2B, KIAA0753, KLF3, KRTAP5-6, LCN10, LCORL, LMBR1, LNPEP, LRCH1, LRRC8C, LVRN, MAPK1, MDFIC2, MECOM, MEF2D, MKX, MLLT6, MRAP, MUC22, MYH11, MYPN, MYRFL, MZT1, NAGLU, NCOR2, NFIC, NMNAT2, NOTCH1, NOTCH4, NT5C2, NTN4, NUMB, OASL, OSR1, PALM2AKAP2, PAPPA, PCM1, PIBF1, PIEZO2, PIF1, PIP4K2A, PKHD1, PODXL, PRDM16, PREX1, PRKAG3, PRKG1, PRSS38, PRSS48, PTP4A3, RAB10, RALGPS2, RAPGEF3, RBM47, RBMS1, RELB, RGS7BP, RHBDL3, RHCG, RNF144B, RORA, RREB1, RTN4RL2, SCN5A, SERTAD2, SHE, SIL1, SIPA1L2, SLC14A2, SLC15A2, SLC17A2, SLC2A4, SLC7A8, SLC8A1, SMAD6, SMURF2, SNX10, SOCS5, SORBS1, SPPL2B, SPRED2, STARD13, STAU2, SUFU, SYNE1, TALDO1, TBX3, TCF7L2, TMEM161B, TMEM43, TMEM51, TNS1, TRAF7, TTC1, TYMS, UBAP2, UMODL1, VAV2, WDR86, YES1, YTHDF3, ZBTB38, ZFP1, ZFPM2, ZFTA, ZNF438, ZNF441, ZNF443
Column: 41588_2024_1714_MOESM3_ESM.xlsx-ST7-Unnamed_3

Genes (6): GLRX2, HELQ, RLF, TMPRSS6, UNC13B, ZNF235
Column: 41588_2024_1714_MOESM3_ESM.xlsx-ST16-Unnamed_1

Genes (1546): AAGAB, AAMDC, ABCB9, ABCC8, ABCC9, ABCD3, ABCF1, ABCF2, ABHD16A, ABHD17C, ABI3BP, ABLIM3, ACAD10, ACADVL, ACAP3, ACBD4, ACHE, ACP1, ACP2, ACP5, ACSS2, ACTN4, ACTR1B, ACVR2A, ACYP1, ADAM11, ADAM19, ADAMDEC1, ADAMTS7, ADAMTSL4, ADCY3, ADCY5, ADK, ADO, ADORA2B, ADRA1A, ADRA2B, AGAP5, AGER, AGMAT, AGPAT1, AIF1, AKAP10, AKNA, AKR1B1, ALDH2, ALG12, ALMS1, ALPK3, AMH, AMZ1, ANAPC13, ANGPT2, ANGPTL1, ANKDD1A, ANKFY1, ANKH, ANKLE1, ANKRD36, ANKRD36B, ANKRD65, ANO1, ANO7, AOC3, AP1G1, AP3D1, AP3M1, AP4M1, APCDD1L, APEH, APOLD1, APOM, AQP10, AQP11, AREL1, ARHGAP12, ARHGAP24, ARHGAP29, ARHGAP39, ARHGAP42, ARHGEF25, ARHGEF26, ARHGEF3, ARHGEF39, ARID3B, ARID5A, ARK2N, ARL14EP, ARL17A, ARL3, ARL6IP4, ARLN, ARNT, ARPC2, ARPC3, ARVCF, AS3MT, ASAP2, ASB14, ASB15, ASB16, ASB2, ASB8, ASCC2, ASNSD1, ASTL, ATF1, ATF6B, ATG13, ATG16L2, ATG7, ATL3, ATP13A1, ATP13A3, ATP1B1, ATP1B3, ATP2A3, ATP2B1, ATP5F1E, ATP5IF1, ATP5MC1, ATP5MK, ATP6V1G2, ATRAID, ATXN1, AXL, AZIN1, B3GALT2, B3GNT8, B9D1, BABAM1, BACH1, BAG4, BAG5, BAG6, BAIAP3, BCAR1, BCAR3, BCKDHA, BCKDK, BCL2, BCL2L2, BCL7C, BDNF, BEND7, BICC1, BIN1, BLK, BLVRB, BMAL1, BMP8A, BNIP1, BORCS5, BORCS7, BRMS1, BTN1A1, BTN2A1, BTN2A2, BTN3A1, BTN3A2, BTN3A3, BTRC, C11orf21, C11orf24, C15orf40, C15orf62, C17orf75, C1GALT1, C1QTNF4, C1orf105, C1orf174, C1orf21, C2, C20orf204, C3orf18, C4A, C4B, C5, C5orf47, C8orf58, CAD, CADM2, CALB2, CALCOCO2, CALHM2, CAMK1D, CAMK2N1, CAND1, CAPN1, CAPN12, CAPZA1, CARF, CARMIL1, CARS2, CASP9, CASQ2, CASTOR1, CBX1, CCAR2, CCDC116, CCDC121, CCDC154, CCDC157, CCDC158, CCDC163, CCDC186, CCDC30, CCDC66, CCDC71L, CCDC77, CCDC88B, CCDC97, CCHCR1, CCND1, CCNE1, CCNE2, CCNT2, CCT6A, CCT8, CD14, CD151, CD164L2, CD46, CDC16, CDC25A, CDC27, CDC42, CDC42BPA, CDC42BPG, CDC42SE2, CDH11, CDH13, CDHR4, CDIP1, CDK10, CDK11A, CDK2AP1, CDK5RAP3, CDKL1, CDYL2, CELF1, CENPA, CENPE, CENPN, CENPO, CENPV, CEP120, CEP164, CEP170, CEP250, CEP63, CEP68, CEP85L, CEP95, CERCAM, CERS5, CES2, CFAP251, CFAP300, CFAP68, CFAP69, CFAP70, CFB, CFDP1, CHAC1, CHADL, CHD2, CHD3, CHMP1A, CHP1, CHRNB1, CIAO1, CILP2, CISD1, CISD2, CISH, CKB, CLCN6, CLCN7, CLCNKA, CLDN23, CLDN7, CLEC18A, CLEC18C, CLIC1, CLIC3, CLINT1, CLIP2, CLN6, CLN8, CLNS1A, CLOCK, CLP1, CLU, CMTM3, CMTR2, CNTN3, COG2, COL15A1, COL21A1, COL9A2, COLQ, COMMD5, COMMD7, COQ5, COX14, COX4I2, CPEB4, CPTP, CRAT, CREB3L4, CRIP3, CRK, CRTC3, CSK, CSNK1G3, CSNK2B, CSPG5, CTDNEP1, CTNNA3, CTNNB1, CTSK, CTSS, CTSW, CTSZ, CUBN, CWF19L2, CYBRD1, CYP1A1, CYP21A2, CYP26B1, CYP27A1, CYP2C18, CYP2C8, DAAM1, DAZAP1, DBNDD1, DCAF16, DCAKD, DCBLD1, DCP2, DDAH2, DDHD2, DDI2, DDR1, DDX5, DEF8, DEFB124, DELE1, DENND4B, DEPTOR, DGLUCY, DHDDS, DHH, DHODH, DHRS7, DHX36, DHX58, DISP2, DLK1, DMPK, DMWD, DNAJC11, DNAJC12, DNAJC13, DNAJC17, DNAJC18, DNAJC24, DNAJC27, DNAJC28, DNAJC8, DNAJC9, DNAL1, DNMT1, DNMT3B, DOK7, DOT1L, DPF3, DPP7, DRC4, DSTN, DUT, DVL3, DXO, DYNLT5, DZIP1, EAF2, ECD, EDEM2, EDEM3, EEF1AKMT2, EEPD1, EFCAB13, EFEMP2, EFNB3, EFR3B, EHBP1L1, EHD4, EIF2AK4, EIF2B2, EIF2D, EIF4A1, EIF4B, EIF6, ELF3, ELL, ELMOD3, ELP5, EML1, EMP2, ENTR1, EPB41L2, EPN2, EPO, ERAP1, ERAP2, ERI1, ESYT3, EVI5, EXOSC5, EXT2, EYA1, EZH1, F2, FADS1, FADS2, FAM117B, FAM120B, FAM149B1, FAM167A, FAM168A, FAM171A2, FAM174B, FAM177A1, FAM20B, FAM216A, FAM47E, FAM47E-STBD1, FAM86B2, FAM89B, FANCA, FARP2, FASTKD4, FBF1, FBLN5, FBLN7, FBN1, FBN2, FBXO17, FDFT1, FDX2, FER, FES, FGD5, FGD6, FGFR2, FGR, FHIP1A, FHIP2A, FHL2, FHL3, FHOD1, FIBP, FIGN, FIRRM, FLII, FLNB, FLRT2, FNBP4, FNDC1, FOLH1, FOXN3, FOXS1, FPGS, FRK, FRS2, FSTL3, FUBP1, FURIN, FUT2, GAB2, GABBR1, GALNT4, GAP43, GAPVD1, GARNL3, GARRE1, GATAD1, GBF1, GCAT, GCH1, GCN1, GCNT4, GDF5, GDF7, GDPD3, GFAP, GFER, GFPT1, GIGYF1, GIMAP1, GIMAP8, GLI4, GLS, GLYCTK, GLYR1, GMEB2, GNA12, GNAO1, GNB4, GNG11, GNGT2, GNL3, GNLY, GOPC, GPANK1, GPAT2, GPBAR1, GPC6, GPN1, GPN3, GPR137B, GPR155, GRB10, GRB14, GSN, GSTCD, GSTM1, GSTM2, GSTM4, GSTM5, GSTO1, GTF2I, GTF2IRD1, GTPBP10, GTPBP3, GUCY1A1, GUCY1B1, GXYLT1, GYPC, H1-3, H1-7, H2AC8, H3C6, H4C11, H4C12, HAAO, HAND2, HAO2, HARS2, HAUS6, HAUS8, HDDC3, HDGFL3, HECTD2, HECTD4, HELLS, HEMK1, HERPUD1, HEXIM1, HEY2, HFE, HHIPL1, HIBCH, HINT1, HIPK4, HIVEP3, HLA-A, HLA-B, HLA-C, HLA-DMA, HLA-DPA1, HLA-DQA1, HLA-DQA2, HLA-DQB1, HLA-DQB2, HLA-DRA, HLA-DRB1, HLA-DRB5, HLA-F, HLA-G, HM13, HMCN1, HMGCL, HMGN4, HMGXB3, HMOX2, HOMER2, HOMEZ, HOXB2, HOXB3, HOXB4, HOXB5, HP, HPR, HRCT1, HS6ST1, HSCB, HSD17B1, HSD17B6, HSD3B7, HSF2BP, HSPA1B, HSPA1L, HSPA4, HYCC1, HYI, HYPK, IBA57, ICA1L, IDH2, IFT80, IGF2, IGFBP3, IGFBP6, IGHMBP2, IK, IL20RB, IMMT, IMPA1, INA, ING1, INKA1, INMT, INO80E, INPP1, INPP4B, INPP5A, INPP5B, INSR, INTS11, IP6K3, IQCH, IRAK1BP1, IRF5, ISLR, ISOC1, ITCH, ITGA2B, ITGA4, ITGA9, ITGAX, ITGB3, ITGB5, ITPRID2, ITPRIPL1, ITSN1, JAG1, JAM3, JAML, JAZF1, JCAD, JMJD7, JUP, KANK1, KANK2, KANSL1, KANSL2, KAT2B, KAT8, KBTBD12, KCNH2, KCNK3, KCNK7, KDM2B, KDM5A, KDM6B, KIAA0753, KIF26A, KIF2A, KIF5B, KIF6, KLC1, KLC2, KLF12, KLHL17, KLHL21, KLHL23, KLHL42, KLHL9, KMT5A, KREMEN1, KRIT1, KRT17, KRTAP5-1, KRTCAP3, KYAT3, L3HYPDH, L3MBTL2, LACTB, LAMA1, LAMB1, LCN12, LCNL1, LDAH, LGALS9B, LIG3, LIMA1, LIMK1, LKAAEAR1, LMAN2L, LMOD1, LNPEP, LNX1, LOXL1, LRCH1, LRP1, LRPAP1, LRRC10B, LRRC25, LRRC34, LRRC37A, LRRC37A2, LRRC46, LRRC61, LRRC69, LRRFIP2, LSM7, LSS, LTB4R, LTBP1, LTBP2, LTBP4, LTK, LUM, LUZP1, LY6G5B, LY6G5C, LYSMD4, M6PR, MAB21L3, MAD1L1, MADD, MAEA, MAK16, MAMSTR, MAN1A1, MANBA, MAP1A, MAP1B, MAP2K2, MAP3K10, MAP3K11, MAP3K7CL, MAP4, MAP6D1, MAPK4, MAPKAPK3, MAPKBP1, MAPT, MAS1L, MAST2, MAU2, MCC, MCM4, MDM4, MECOM, MECR, MED11, MED19, MED8, MEF2D, MESD, MET, METTL15, METTL26, MEX3B, MFHAS1, MFN2, MFSD1, MFSD6, MGA, MGRN1, MICA, MICB, MIIP, MILR1, MIXL1, MKKS, MKRN2, MLF1, MLH1, MLLT1, MLXIPL, MMAA, MMACHC, MOB2, MOG, MOV10, MPDU1, MPHOSPH9, MPI, MPPED2, MRAS, MRC1, MRC2, MRPL10, MRPL20, MRPL27, MRPL35, MRPL55, MRPS16, MRPS21, MRPS27, MRPS35, MRPS5, MRPS6, MST1, MST1R, MTAP, MTBP, MTF1, MTFP1, MTHFD1L, MTHFR, MTHFSD, MTMR9, MTRFR, MUL1, MXD3, MXD4, MXRA7, MYBPC3, MYEF2, MYH7B, MYL12A, MYL4, MYO15A, MYO5B, MYO9A, MYO9B, MYOF, MYOZ1, MYRFL, NAA38, NAA40, NAA60, NAB1, NACA, NACAD, NADK, NAGLU, NAT8, NAV1, NBEAL1, NBN, NCF1, NCOA1, NCOR1, NCR3, NCR3LG1, NDRG4, NDST2, NDUFA2, NDUFAF1, NDUFAF6, NECAB1, NECAP2, NEIL1, NEIL2, NEK10, NEK4, NEK6, NEK9, NELFCD, NELFE, NEMP2, NEURL1, NEXN, NFASC, NFAT5, NFATC3, NFATC4, NFKBIZ, NIP7, NIPAL4, NKX3-1, NLRP1, NMB, NME1-NME2, NME6, NME7, NMRAL1, NMT1, NNT, NOB1, NOC3L, NOL8, NOTCH4, NPEPPS, NPPA, NPR3, NR1H3, NR2C1, NRBF2, NRG1, NRG4, NRM, NSF, NSG2, NSUN6, NT5C2, NT5DC1, NT5DC2, NTN4, NUCB2, NUDT13, NUDT16L1, NUDT2, NUP210L, NUS1, NUSAP1, OCIAD1, ODF2, OGN, OIP5, OPRL1, OR2H2, ORMDL1, OS9, OSBPL7, OXCT2, P4HA2, PABPC4, PALLD, PALM2AKAP2, PAM16, PAQR8, PARL, PARP8, PATL2, PAXX, PBRM1, PBX2, PBX3, PCCB, PCDHA10, PCDHA4, PCDHA7, PCDHGA4, PCID2, PCNT, PCNX1, PCNX3, PCOLCE2, PCSK7, PDCD1, PDCD11, PDE11A, PDE5A, PDF, PDIA3, PDLIM1, PDLIM4, PDLIM5, PDPR, PDXK, PEAR1, PEX11A, PFKFB2, PFN2, PGBD1, PGF, PHACTR1, PHACTR4, PHETA1, PHIP, PHLPP2, PHOSPHO2, PHPT1, PIGL, PIGV, PIP4K2A, PIP4P2, PISD, PITPNM3, PKD1, PLA2G15, PLA2G4B, PLAU, PLCB2, PLCD3, PLCE1, PLEKHA1, PLEKHA6, PLEKHH2, PLEKHJ1, PLEKHM1, PLEKHM2, PLEKHN1, PLEKHO2, PLN, PLPP5, PLXNB1, PMM1, PNKD, PNMA1, PNO1, PNPLA2, PNPO, POC1B, POC5, POFUT3, POFUT4, POLE3, POLI, POLK, POLR2L, POM121C, POU4F1, POU5F1, PPCDC, PPDPFL, PPIC, PPM1F, PPM1M, PPP1R14B, PPP1R18, PPP1R1C, PPP1R3B, PPP1R3D, PPP2R2D, PPP2R5D, PPP3R1, PPP5C, PPP6C, PPRC1, PRADC1, PRAG1, PRCD, PRDM6, PRELID3B, PREX1, PRKAR2B, PRKCI, PRKCZ, PROB1, PROCR, PROM1, PRRC2A, PRRX2, PRSS16, PRSS50, PRSS53, PRXL2A, PSEN1, PSMA3, PSMB7, PSMB8, PSMB9, PSMC3, PSMD5, PSMG2, PSORS1C1, PSORS1C2, PTHLH, PTK2B, PTK7, PTPA, PTPN11, PTPN12, QPCT, QRICH1, QSOX1, QSOX2, R3HCC1L, RAB11FIP5, RAB3IP, RABEPK, RABGAP1, RABL2A, RAD50, RAD52, RAD9B, RALGAPA1, RALGPS1, RARRES2, RASL11A, RASL12, RBPMS2, RCC1L, REEP1, REEP3, RELT, REM1, REPIN1, RERE, RERG, RETREG3, RFFL, RGL3, RGS19, RGS7BP, RHBDD1, RHBDL1, RHOC, RHOT2, RIBC2, RIMKLA, RITA1, RMDN3, RMI2, RNASEH2C, RNF112, RNF122, RNF13, RNF130, RNF168, RNF185, RNF214, RNF215, RNF39, RNF40, RNF43, RNF5, RNFT1, RPAP1, RPL13, RPL8, RPLP2, RPP25, RPP25L, RPRML, RPS2, RPS26, RPS27L, RPS28, RPS6KB1, RPS6KL1, RREB1, RRP15, RRP1B, RSRC1, RTEL1, RTN4, RXRB, RYK, S1PR2, S1PR5, SAP30L, SAT2, SBF2, SCAF11, SCAI, SCAMP2, SCAMP5, SCAND3, SCARA3, SCD5, SCGN, SCMH1, SCN10A, SCRN2, SCYL3, SDCCAG8, SDF2, SDF4, SEC23IP, SEC24C, SELENOM, SENP2, SENP3, SENP7, SEPTIN12, SERF2, SERPINE1, SERPING1, SESN3, SETBP1, SETD2, SETD9, SF3A1, SF3A3, SF3B2, SF3B3, SFI1, SFXN2, SGCD, SGIP1, SH3BGRL3, SH3PXD2A, SH3YL1, SHC1, SHMT1, SIDT2, SIGIRR, SIK2, SIK3, SIRT1, SKA2, SKIC2, SLBP, SLC10A4, SLC12A1, SLC12A2, SLC12A9, SLC15A2, SLC16A1, SLC16A9, SLC19A1, SLC20A2, SLC22A4, SLC22A5, SLC23A1, SLC24A3, SLC25A20, SLC25A26, SLC25A34, SLC26A7, SLC27A6, SLC29A1, SLC2A9, SLC35F5, SLC35G5, SLC38A11, SLC39A1, SLC39A10, SLC39A13, SLC39A8, SLC3A1, SLC48A1, SLC5A11, SLC68A1, SLC6A13, SLC8A3, SLC9A1, SLC9A3, SLC9B1, SLK, SMARCC1, SMARCD1, SMC4, SMCR8, SMG8, SMIM19, SMIM22, SMN2, SMOC1, SMOC2, SND1, SNF8, SNTB2, SNX11, SNX15, SNX16, SNX17, SNX19, SNX31, SNX32, SOAT2, SOX15, SP2, SP6, SPAG8, SPATA24, SPATA2L, SPATA32, SPATA33, SPCS1, SPINK8, SPIRE1, SPTBN5, SPTSSB, SRARP, SRM, SRR, SRRT, SSBP4, ST6GALNAC1, STARD6, STAT5B, STEAP1, STEAP1B, STEAP2, STIMATE, STMN3, STN1, STRADA, STRC, STUB1, STX10, STX1B, STYX, SUFU, SUGCT, SUMF2, SUSD3, SWAP70, SYNC, SYNE1, SYNE3, SYNPO2L, SYT1, TACC3, TAF6, TAGLN, TAMM41, TAP1, TAPT1, TAS1R3, TASOR, TATDN2, TBC1D10A, TBC1D23, TBC1D7, TBCK, TCEA2, TCF19, TCF25, TCF7L1, TCF7L2, TCP10L, TERF2, TESK2, TEX14, TEX2, TGFB1, TGFB1I1, TGFBR1, TGFBR3, TGM1, THAP3, THAP5, THBS2, THG1L, THOC5, THRSP, THSD4, THUMPD1, TIE1, TIGD7, TIPARP, TLN2, TLNRD1, TM4SF19, TM6SF2, TMBIM1, TMCO6, TMEM116, TMEM127, TMEM129, TMEM131, TMEM163, TMEM165, TMEM176B, TMEM229B, TMEM255B, TMEM258, TMEM266, TMEM44, TMEM51, TMEM60, TMEM69, TMEM72, TMEM87B, TNFRSF13C, TNFSF12, TNFSF13, TNIP2, TNNT3, TNRC6B, TNS1, TNS3, TOP3A, TP53BP1, TP53I11, TP53INP1, TPM1, TPM2, TPRKB, TRAF1, TRANK1, TRAP1, TRDMT1, TRIAP1, TRIM13, TRIM26, TRIM33, TRIM37, TRIM38, TRIM47, TRIM65, TRIM66, TRIM73, TRIM74, TRIM8, TRIOBP, TRIP12, TRIP6, TRMT11, TRNP1, TRPC4AP, TSC2, TSHZ3, TSKU, TSNARE1, TSPAN14, TSPAN4, TSPOAP1, TTC16, TTC19, TTC33, TTC9B, TTLL6, TUBA1A, TULP4, TXNL4B, TYRO3, TYW2, UBA7, UBE2D3, UBE2E3, UBE2I, UBE2L3, UBE2Z, UBE3C, UBN1, UBXN2A, UCKL1, UFL1, UFSP1, ULK2, ULK3, ULK4, UMODL1, UNC13D, UNC45A, UNKL, UPF3A, UPK3A, UQCC1, UQCR10, USP19, USP36, USP38, USP54, USP8, UTP11, UTP18, UTP25, UVSSA, VAC14, VARS2, VCL, VEGFB, VGLL2, VGLL4, VIM, VKORC1, VPS29, VPS37B, VPS37D, VPS45, VPS9D1, VWA7, WAC, WARS1, WARS2, WASHC3, WBP1L, WDPCP, WDR24, WDR25, WDR55, WDR6, WDR73, WDR90, WHR1, WIPF1, WNT3, WWP2, XPNPEP3, XRCC3, YAF2, YBEY, YBX1, YPEL4, YWHAE, ZAP70, ZAR1L, ZBTB38, ZBTB44, ZBTB46, ZC2HC1C, ZDHHC18, ZDHHC5, ZDHHC7, ZEB2, ZFAND2A, ZFAT, ZFHX4, ZFP36L2, ZFP57, ZFPM2, ZFYVE19, ZFYVE21, ZHX3, ZKSCAN1, ZKSCAN3, ZMAT2, ZMYND12, ZNF100, ZNF165, ZNF19, ZNF200, ZNF234, ZNF251, ZNF257, ZNF263, ZNF276, ZNF284, ZNF311, ZNF322, ZNF34, ZNF385B, ZNF391, ZNF408, ZNF500, ZNF517, ZNF564, ZNF589, ZNF597, ZNF605, ZNF624, ZNF638, ZNF641, ZNF646, ZNF652, ZNF668, ZNF7, ZNF709, ZNF74, ZNF75A, ZNF778, ZNF827, ZNF875, ZNG1A, ZNRF3, ZSCAN2, ZSCAN23, ZSCAN29, ZSCAN31, ZSCAN9, ZSWIM7, ZUP1, ZZEF1
Column: 41588_2024_1714_MOESM3_ESM.xlsx-ST18-Unnamed_1

Genes (5): ABCC8, ADRA1A, FGFR2, NAGLU, SLC15A2
Column: 41588_2024_1714_MOESM3_ESM.xlsx-ST19-Supplementary_Table_19_Gene-drug_relationships_for_highlighted_genes

Genes (1441): AAMDC, ABCB11, ABCC10, ABCC9, ABHD17C, ABLIM2, ABO, ACE, ACMSD, ACOX1, ACTA2, ACTBL2, ACTR2, ACTRT3, ACVR1C, ACVR2A, ADAMTS3, ADAMTS7, ADAMTS8, ADAMTS9, ADAMTSL3, ADAP2, ADCY3, ADCY5, ADCY9, ADGRL3, ADGRL4, ADGRV1, ADH1B, ADK, ADM, ADO, ADORA1, ADRA2B, ADRB1, ADRB2, AEBP2, AFAP1, AGBL2, AGBL4, AGPAT4, AGPS, AGT, AHDC1, AHRR, AIG1, AKAP13, AKAP19, AKIP1, AKNA, AKR1A1, AKR1B10, AKT2, ALDH8A1, ALKAL1, AMH, AMOTL2, AMPD3, ANAPC5, ANGPT2, ANK2, ANK3, ANKRD11, ANKRD13A, ANKS3, ANKUB1, ANO1, AP3D1, AP4S1, APOA1, APOB, APOC1, APOE, APOH, APOLD1, AQP1, AQP11, ARAP2, ARHGAP12, ARHGAP15, ARHGAP24, ARHGAP25, ARHGAP26, ARHGAP27, ARHGAP29, ARHGAP31, ARHGAP42, ARHGEF17, ARHGEF18, ARHGEF25, ARHGEF26, ARID3C, ARID5B, ARIH2, ARL14EP, ARL15, ARMH3, ARMS2, ARPC5L, ARVCF, ASB13, ASB15, ASIC4, ASTN2, ASXL3, ATAD5, ATG7, ATL1, ATP10A, ATP12A, ATP1B1, ATP1B3, ATP2B1, ATP5MK, ATP6V1G3, ATP8B4, ATXN1, ATXN2, ATXN7, AURKAIP1, AUTS2, B4GALT5, B9D2, BABAM2, BAG3, BAHCC1, BANF2, BANK1, BANP, BCAR3, BCAS3, BCAT1, BCKDHB, BCL2, BCL7A, BCL7C, BDH2, BDNF, BEAN1, BEND7, BHLHE22, BICC1, BLK, BLOC1S5, BMAL1, BMP2, BMP6, BMPR1B, BNC1, BNC2, BNIP1, BNIP3L, BRD1, BRPF3, BSN, BTBD3, BTRC, BUD13, C11orf24, C12orf71, C12orf75, C12orf76, C14orf93, C1GALT1, C1QTNF7, C1QTNF8, C1orf21, C20orf203, C4A, C4orf51, C9orf43, CABCOCO1, CACNA1C, CACNA1D, CACNA1H, CACNA2D2, CACNB2, CADM2, CAMTA1, CAND1, CAPRIN1, CARF, CARMIL1, CASZ1, CAV1, CAVIN1, CBX1, CCDC141, CCDC188, CCDC197, CCDC30, CCDC33, CCDC34, CCDC6, CCDC68, CCKBR, CCM2, CCN1, CCND1, CCND2, CCNE1, CCT2, CCT6A, CD160, CD164L2, CD34, CDC123, CDC16, CDC25A, CDC42BPA, CDC42EP3, CDH13, CDH17, CDH4, CDK11B, CDK14, CDK17, CDK5RAP1, CDK6, CDKAL1, CDKL1, CDKN1A, CDKN2C, CDYL2, CELA2A, CELF2, CENPP, CEP120, CEP164, CEP68, CEP83, CEP85L, CEP97, CERS5, CFAP251, CFAP58, CFAP69, CFDP1, CHD2, CHD3, CHDH, CHIC2, CHID1, CHLSN, CHRM2, CHTOP, CIB4, CITED2, CKAP5, CLCN6, CLDN23, CLEC16A, CLN8, CLNS1A, CLOCK, CLPB, CLTC, CMIP, CMSS1, CNEP1R1, CNOT1, CNTN3, COBLL1, COG5, COL15A1, COL18A1, COL21A1, COL27A1, COL4A1, COL4A2, COL4A4, COL6A1, COL6A3, COLEC11, COPB1, COPE, COPRS, CORO7-PAM16, CPEB4, CPS1, CPXM1, CRACR2B, CRADD, CRB1, CREB1, CREB3L1, CREB3L2, CREB5, CRIM1, CRIP3, CRK, CRTC3, CSNK1G3, CTAGE1, CTBP2, CTNNA3, CTNNB1, CTNND1, CTSZ, CUX2, CWC27, CYB5B, CYBRD1, CYFIP1, CYP11B2, CYP17A1, CYP20A1, CYP27A1, CYP2C19, CYP46A1, CYTH1, DACH1, DAG1, DAGLA, DAZAP1, DBH, DCAF4, DCBLD1, DCDC1, DDAH1, DDHD2, DDI2, DDX19B, DDX5, DEF8, DELE1, DENND2A, DENND2B, DEPTOR, DGKB, DGKH, DHX40, DIO3, DIP2A, DIP2B, DLC1, DLG1, DLK1, DLST, DMRTA1, DNAAF10, DNAAF8, DNAH17, DNAH3, DNAI4, DNAJA3, DNAJB4, DNAJC12, DNAL1, DNM3, DNMT3B, DOCK4, DOCK6, DOT1L, DPEP1, DPF3, DPYSL2, DRC2, DRC3, DUSP1, DUSP16, DUSP2, DVL1, DYNC1LI2, DYNLRB1, EBF1, EBF2, ECD, EDN1, EDNRA, EEFSEC, EEPD1, EFEMP1, EFTUD2, EGFL7, EHBP1L1, EHD4, EIF2AK4, EIF4A1, EIF4B, ELAVL3, ELL, ELMOD3, ELN, EML1, ENPEP, ENPP2, EPB41, EPB41L2, EPC1, EPC2, EPN2, EPOR, ERAL1, ERAP1, ERAP2, ERBB3, ERBB4, ERG, ERLEC1, ESR1, ESRRG, EVA1C, EVL, EXD1, EXO1, EXOC3L2, EXOC6B, FADS2, FAF1, FAM117A, FAM13A, FAM13B, FAM162A, FAM167A, FAM168A, FAM174B, FAM186B, FAM193A, FARP2, FAT3, FBF1, FBLN5, FBN1, FBN2, FBRSL1, FBXL17, FBXL19, FBXL7, FBXO33, FBXO38, FCN3, FER, FER1L5, FERMT2, FES, FEZF2, FGD5, FGD6, FGF21, FGF5, FGF6, FGF8, FGF9, FGFR2, FGGY, FGR, FHDC1, FHL2, FHL5, FHOD3, FIGN, FLT3, FN1, FNBP4, FNDC1, FNDC3B, FOLH1, FOSL2, FOXC1, FOXD1, FOXF1, FOXJ3, FOXK1, FOXN3, FOXO3, FOXO6, FRK, FRMD3, FRYL, FTO, FURIN, FUT2, FYN, FZD2, G6PC2, GAB2, GABRA2, GARRE1, GATA2, GATA4, GATA5, GATD1, GCAT, GCK, GDF2, GDF5, GEM, GFM1, GFPT1, GFRAL, GIMAP4, GIMAP7, GIP, GIPR, GJA1, GLI2, GLIS3, GLYAT, GLYR1, GMDS, GNAO1, GNAS, GNG11, GNG7, GOLGA4, GOSR2, GPATCH1, GPATCH2, GPATCH8, GPBP1, GPN1, GPR137B, GPR20, GRB10, GRIFIN, GRIN2B, GRK1, GRM4, GRM7, GSDME, GSN, GTF2B, GTF2I, GTF3C1, GTPBP10, GUCY1A1, GYPC, H1-7, HAS3, HAUS3, HAUS6, HBS1L, HDAC4, HDAC7, HDAC9, HEATR5A, HERC4, HFE, HGFAC, HHEX, HHIPL1, HIBADH, HIBCH, HIC1, HIP1, HIPK2, HIVEP2, HIVEP3, HLA-B, HLA-DQB1, HM13, HMGA1, HMGA2, HNF1A, HORMAD1, HOXA13, HOXA3, HOXB7, HOXC4, HOXD1, HOXD3, HRCT1, HSF2, HSF2BP, HSPA12A, HSPA4, HSPB7, HTR4, HTRA1, HTRA3, ICA1L, ICMT, ICOS, IER5L, IFT80, IGF1, IGF2, IGF2BP2, IGFBP3, IGFBP7, IKZF2, IL6, ING1, INO80, INPP4B, INPP5A, INPP5B, INPP5F, INS-IGF2, INSM2, INSR, INTS4, IP6K2, IRAG1, IRF6, IRX1, ISX, ITGA1, ITGA9, ITGAL, ITGB5, ITIH4, ITSN1, JAG1, JAZF1, JCAD, JMJD7-PLA2G4B, JMY, JPH2, KANK1, KANK2, KANK3, KANSL1, KAT2B, KCNB1, KCNJ11, KCNK3, KCNK5, KCNK9, KCNQ5, KDF1, KDM1A, KDM2B, KDM4B, KDM5A, KDM6B, KIAA0040, KIAA0753, KIAA1217, KIAA1755, KIF15, KIF26A, KIF2A, KLB, KLF14, KLF2, KLF5, KLF7, KLF9, KLHL29, KLHL38, KLHL42, KMT5A, KPNA1, KPNA4, KRTAP5-4, L2HGDH, LAMA5, LAMC1, LATS2, LCA5L, LCORL, LCTL, LDAH, LDB1, LDLR, LEF1, LETM2, LHFPL2, LIG3, LIMA1, LIMD1, LIMK1, LIN54, LINC02210-CRHR1, LMAN1L, LMNB1, LMO1, LOC105379561, LOXL1, LOXL4, LRBA, LRCH1, LRIG1, LRP1, LRP4, LRRC10B, LRRC38, LRRC49, LRRC55, LRRC69, LRRFIP1, LSM1, LSM12, LSP1, LTBP1, LTBP2, LTBP3, LTBP4, LXN, MAD1L1, MAEA, MAK16, MALRD1, MAN2A2, MANBA, MAP1A, MAP2K2, MAP3K1, MAP3K20, MAP4, MAPK4, MAPKAP1, MAPKBP1, MAPT, MARK3, MAST2, MAST4, MAU2, MBD5, MBNL1, MBNL2, MC4R, MCC, MCF2L, MCL1, MCM9, MCPH1, MDM4, MECOM, MECR, MED13L, MED21, MEF2A, MEIS1, MERTK, MESD, METTL15, MEX3C, MFAP2, MICAL3, MIX23, MKLN1, MKRN2, MLF1, MLIP, MLLT10, MLLT3, MLXIP, MME, MMP14, MMP23B, MN1, MORC3, MORF4L1, MPPED2, MRAS, MRC1, MRC2, MRPL35, MRPL4, MRPS31, MSI2, MSRA, MTAP, MTF1, MTHFR, MTNR1B, MVK, MXD3, MXD4, MXI1, MXRA7, MXRA8, MYBPC3, MYEOV, MYH11, MYH6, MYH7, MYLK2, MYNN, MYO1C, MYO1E, MYO9B, N4BP2, NAA16, NAA25, NAA38, NAA60, NACA, NADK, NAV1, NBEAL1, NCALD, NCAM1, NCAN, NCOA7, NCOR2, NCR3LG1, NDUFA2, NDUFAF6, NEDD4L, NEK6, NEK9, NEMP2, NEU2, NEURL3, NFAT5, NFATC2, NFATC4, NFE2L2, NFKBIA, NFU1, NGF, NHERF2, NHLRC2, NIBAN2, NIN, NIPSNAP2, NKD1, NME7, NME9, NMRAL1, NMT1, NMU, NNT, NOB1, NOC3L, NOS3, NOTCH3, NOX4, NPAS2, NPHS2, NPNT, NPPA, NPR1, NPR3, NR1H3, NR3C2, NRG1, NRG4, NRIP1, NRXN1, NSD3, NSG2, NT5C1B, NT5C2, NTN4, NUCB2, NUDC, NUDT3, NUP210L, OAF, OBI1, OBSL1, OCIAD1, ODAD2, ODF2L, OGFRL1, OLA1, OPLAH, OPRL1, OPRM1, OR4C16, OR4C46, OR51E1, OR5B12, ORC4, OSBPL9, OSGIN2, OSR1, OTUD6B, P3H4, PABPC4, PALLD, PALM2AKAP2, PANO1, PAPPA, PAPPA2, PAQR5, PAWR, PAX2, PAX6, PAX8, PBX3, PBX4, PCCB, PCDH17, PCDHA3, PCDHA4, PCDHAC1, PDE10A, PDE11A, PDE1A, PDE3A, PDE3B, PDE5A, PDE8A, PDGFC, PDGFRA, PDILT, PDLIM5, PDP2, PEPD, PEX3, PFKFB2, PFKM, PFN2, PGPEP1, PGR, PHACTR1, PHACTR4, PHB1, PHC1, PHC2, PHC3, PHF13, PHF19, PHIP, PHLDB2, PHTF2, PIAS1, PIDD1, PIEZO2, PIGL, PIK3C2B, PIK3CG, PIK3R3, PINX1, PIP4K2A, PIP4K2B, PIP5K1B, PKD2L1, PKHD1, PKN2, PLCB1, PLCB3, PLCD3, PLCE1, PLCXD2, PLEC, PLEKHA1, PLEKHA7, PLEKHG1, PLEKHH1, PLIN2, PLK2, PLPP3, PLVAP, PLXDC2, PLXNB2, PLXNC1, PMFBP1, PNKD, PNO1, PNPT1, POC1B, POC5, POGZ, POLD3, POLN, POM121C, POP4, POU2F1, PPARD, PPARG, PPHLN1, PPIG, PPIL1, PPL, PPM1A, PPM1E, PPP1R1C, PPP1R3B, PPP2R2D, PPP2R5E, PPP3CA, PPP3CB, PPP4R2, PPP4R3B, PPP6C, PPTC7, PRAG1, PRDM1, PRDM11, PRDM16, PRDM6, PREX1, PREX2, PRIM1, PRKAG1, PRKAG2, PRKCE, PRKD1, PRKD3, PRMT5, PROCR, PROK2, PROM1, PRPF40A, PRR14L, PRR16, PRR20A, PRSS50, PRXL2A, PSMA1, PSMB7, PSMD5, PSMD9, PSMG2, PTCD2, PTCD3, PTK2, PTPMT1, PTPRD, PYY, QPCTL, QSOX1, QSOX2, RAB11FIP5, RAB3D, RABGAP1, RAC1, RAD52, RAI1, RALGAPA1, RAPGEF5, RARRES1, RARRES2, RASIP1, RBFOX1, RBM26, RBM33, RBM47, RBMS1, RBMS3, RBPMS, RCC1, RDH10, REEP1, REEP3, REN, RERE, RERG, REXO1, RGL3, RGMB, RGS17, RGS6, RGS7BP, RHBDD1, RHOC, RILPL1, RIN3, RNASEH2B, RNF122, RNF126, RNF130, RNF144B, RNF168, RNF207, RNF43, RP1L1, RPL22, RPL27A, RPL37A, RRAS, RREB1, RRP1B, RSF1, RSPO3, RSRC1, RTEL1, RTN4, RXFP2, RYK, S100A4, SAMD4A, SARDH, SARNP, SBF2, SBNO1, SCAF1, SCAI, SCAMP2, SCMH1, SCN10A, SCN2A, SCUBE1, SDCCAG8, SECISBP2L, SEM1, SEMA3C, SEMA4A, SENP2, SENP7, SERPINA1, SETBP1, SETD6, SF3A3, SFI1, SFMBT1, SGCD, SGIP1, SGMS1, SH2B3, SH3BGR, SH3PXD2A, SH3TC2, SHARPIN, SHB, SHOX2, SHROOM3, SIAH2, SIK1, SIK2, SIPA1, SIRAL2, SIRT1, SKAP1, SKI, SLC10A6, SLC12A9, SLC13A1, SLC14A2, SLC17A2, SLC17A3, SLC20A2, SLC22A3, SLC22A5, SLC22A7, SLC24A3, SLC25A20, SLC25A26, SLC25A35, SLC25A37, SLC26A7, SLC27A6, SLC29A1, SLC2A2, SLC2A4, SLC30A10, SLC30A5, SLC35E2B, SLC35F1, SLC39A12, SLC39A8, SLC45A4, SLC4A1, SLC4A10, SLC4A1AP, SLC4A7, SLC5A10, SLC7A1, SLC7A2, SLC7A6OS, SLC8A1, SLC9A9, SLCO3A1, SLF2, SLFNL1, SLMAP, SLX4IP, SMAD3, SMCR8, SMG6, SMOC1, SMOC2, SMOX, SMURF2, SND1, SNRNP70, SNTG1, SNX11, SNX16, SNX19, SNX31, SNX6, SORBS1, SORBS3, SORCS3, SOS2, SOX13, SOX5, SOX6, SP1, SP140L, SP6, SPAAR, SPATS2L, SPC25, SPECC1, SPIB, SPON1, SPRY2, SPRY4, SPSB1, SPTBN4, SPTSSB, SREK1, SRFBP1, SRRM1, SRRT, SSPN, ST3GAL4, ST7L, STAB1, STAM2, STARD6, STAT1, STAT5B, STEAP2, STIM2, STK25, STK36, STK38L, STN1, STRN3, STX4, STXBP5, SUGCT, SULT1C3, SUPT6H, SVEP1, SWAP70, SYMPK, SYNE1, SYNPO2, SYNPO2L, SYT1, SYT13, SZT2, TACC3, TAF4, TANC2, TARS1, TASOR, TASOR2, TBC1D1, TBC1D19, TBC1D22B, TBL1XR1, TBX18, TBX2, TBX20, TBX3, TBX5, TCEA2, TCF21, TCF4, TCF7L1, TCF7L2, TCHP, TCIRG1, TDRD5, TENT5A, TERT, TET1, TET2, TEX14, TFAP2D, TFCP2L1, TFR2, TGFB2, TGFBR2, TGFBR3, TGIF1, THADA, THBS2, THSD4, THSD7B, TKT, TLE3, TM6SF1, TMBIM6, TMC3, TMEM100, TMEM107, TMEM108, TMEM14C, TMEM161B, TMEM165, TMEM239, TMEM270, TMEM44, TMEM87B, TNFRSF17, TNFRSF6B, TNFSF12-TNFSF13, TNKS, TNRC6A, TNRC6B, TNS1, TNS2, TNS3, TNXB, TOP3A, TOX, TPD52L2, TPM2, TRAF3IP3, TRAF7, TRAFD1, TRANK1, TRAPPC9, TRHR, TRIM13, TRIM36, TRIM48, TRIOBP, TRIP10, TRIP12, TRMT10C, TRMT11, TRMT61A, TRPM7, TSBP1, TSHZ1, TSHZ2, TSNARE1, TSPAN14, TSPAN5, TTC16, TTC28, TTC33, TTLL6, TTN, TUB, TUBB1, TWIST1, UBAP1, UBAP2L, UBASH3B, UBE2D3, UBE2E2, UBE2E3, UBE2I, UBE2L3, UBE4A, UBIAD1, UGT2A1, UHRF1, ULK4, UMOD, UMODL1, UNC13D, UNCX, UQCR10, USP34, USP35, USP36, UTP25, VAC14, VASN, VCL, VDR, VEGFA, VGLL4, VMP1, VPS4A, VPS54, VTN, WAC, WASF2, WASF3, WASHC2C, WDPCP, WDR1, WDR55, WDR7, WDR90, WHRN, WIPF1, WNT2B, WNT3A, WNT4, WNT9A, WNT9B, WT1, WWP2, XKR6, XPNPEP3, XPO1, XPR1, XRCC6, YAP1, YDJC, YEATS2, YES1, YLPM1, YPEL2, YTHDF3, YY1, ZAP70, ZBED4, ZBTB10, ZBTB17, ZBTB20, ZBTB38, ZBTB41, ZBTB46, ZBTB7A, ZC2HC1C, ZC3H4, ZC3HC1, ZCCHC2, ZDHHC18, ZDHHC5, ZEB2, ZFAND2A, ZFAT, ZFHX3, ZFHX4, ZFP36L1, ZFP36L2, ZFP57, ZFPM2, ZFYVE1, ZKSCAN1, ZMAT2, ZNF100, ZNF101, ZNF142, ZNF208, ZNF276, ZNF3, ZNF33B, ZNF385B, ZNF423, ZNF438, ZNF462, ZNF467, ZNF516, ZNF521, ZNF536, ZNF618, ZNF638, ZNF652, ZNF688, ZNF777, ZNF804A, ZNF827, ZNF831, ZNG1A, ZNRF3, ZSCAN2, ZSWIM2, ZSWIM9, ZZEF1, ZZZ3
Column: 41588_2024_1714_MOESM3_ESM.xlsx-ST25-Unnamed_4

Paper: PMC11096100
